Paper: PMC7299312 (part 2 of 4)
Source: Rummagene, which extracts columns of genes from supplementary tables. Genes are given as human symbols even where the study used another organism, and not in the table's order.

Column: pgen.1008601.s015.xlsx-P4_Pos_rho_Loss-Unnamed_4
Genes (32): ADGRB1 ARHGAP31 CFAP299 COLGALT1 CYP7A1 DCHS1 DIXDC1 GREB1 HLA-DPA1 HLA-DRB5 IRAG2 KAT6B KIF1B LATS1 MOSPD1 MUC16 MYT1L NECAB2 NIPAL3 NOTCH4 NXN ODAD2 ONECUT1 RARS1 RASA3 RGS14 RNF144A SAMD8 SDK1 SHROOM3 SLC9A3 UGT2B7

Column: pgen.1008601.s015.xlsx-E2_P4_Neg_rho_Gain-Unnamed_2; pgen.1008601.s015.xlsx-E2_P4_Neg_rho_Gain-Unnamed_10
Genes (76): ACTL9 AGPAT3 ALLC ANXA11 BEX2 CCDC178 CHIC1 COBL COL11A2 COPS7A CRISP2 CRYBA1 CSGALNACT1 CSTF3 CTNNA2 CYBB CYP26C1 DNAH8 DYDC1 EZR FARP1 FREM2 GLYAT GRIK1 HELQ IQGAP2 ITGA6 KAZN KCNQ1 KCNQ5 KIFC1 KRT222 LOXHD1 LRBA MAGED2 MAGI2 MUC4 NOS1 PAX3 PCDH17 PCDHB16 PCDHGA8 PCNX4 PFDN2 PLCG2 PLEKHA7 PPP4R3A RAB11FIP3 RB1 RGS12 ROBO1 RPTOR SLC17A1 SLC9D1 SLIT3 SMARCA1 SNRPN SRSF10 STK26 SULT6B1 TEX26 TFAP2A THSD7B TLL2 TMEM161B TNXB UBE2N UNC13C UTRN VWA3B WDR59 WFDC10B WNK3 ZNF510 ZNF649 ZNF827

Column: pgen.1008601.s015.xlsx-E2_P4_Neg_rho_Gain-Unnamed_4
Genes (43): ACTL9 AGPAT3 ALLC COBL CRYBA1 CSTF3 CYBB CYP26C1 DNAH8 FARP1 FREM2 GLYAT IQGAP2 KIFC1 LOXHD1 LRBA MAGI2 NOS1 PCDH17 PCDHB16 PCNX4 PFDN2 PLCG2 PLEKHA7 PPP4R3A ROBO1 SLC17A1 SLC9D1 SLIT3 SULT6B1 TEX26 THSD7B TLL2 TMEM161B TNXB UBE2N UNC13C UTRN VWA3B WDR59 ZNF510 ZNF649 ZNF827

Column: pgen.1008601.s015.xlsx-E2_P4_neg_rho_Loss-Unnamed_2; pgen.1008601.s015.xlsx-E2_P4_neg_rho_Loss-Unnamed_10
Genes (93): A1BG ACYP2 ADGRB1 AKR1B1 ANK2 ANKRD11 ARHGAP6 ARMCX2 ASPH ATF6 AUTS2 BABAM2 BASP1 BCAP29 BCL2 CBFA2T2 CHD5 CLASP2 CNTNAP5 COQ2 CPB2 CPEB4 DNAH12 DNM3 DYNC2H1 DYNLT3 EHBP1 ESRP1 EYS FAM120C FAM174A FBN1 FBXL18 GIN1 GLIS1 GLT1D1 GNAS GPR153 ICA1L INTS6L IRAG1 ITGA8 ITPK1 KLHDC8A LMO3 MAST4 MMGT1 MUC1 NAAA NAV2 NPY1R NUBP1 PARVG PCDHA2 PCDHA4 PDE3B PEMT PIGK PPM1G PRDM6 PROSER1 PTPN4 PTPRU RABGAP1L RBM26 REV1 RNF128 RPS6KA2 RREB1 RRN3 SLC24A5 SLC39A11 SLC39A3 SLC44A1 SYCP1 SYNE2 SYT14 TEX11 TMEM175 TRIM6 TRIM6-TRIM34 TRIO TRPC4 TTN UBE4B ULK2 VCF2 VPS52 WSB2 ZFC3H1 ZNF275 ZNF449 ZNF451

Column: pgen.1008601.s015.xlsx-E2_P4_Pos_rho_Gain-Unnamed_2; pgen.1008601.s015.xlsx-E2_P4_Pos_rho_Gain-Unnamed_10
Genes (43): ALLC C15orf61 CCDC175 CHD7 CNGB1 CROCC CSNK1G1 CYBB DNAH8 DNAJC2 EBF1 EIF5B FBN3 FIP1L1 FSIP1 GREB1 GUCY2C H2AC7 HELQ INTS3 KRABD4 LPL LRBA METAP2 MUC4 NAALAD2 NABP1 NELL1 OSBP2 POU6F2 PRIM2 PSMA2 RAB11FIP3 RAP2A RB1 RPS6KA2 SLC9D1 SNTB1 SNX2 TGFBR2 VWA3B WDR59 WFDC10B

Column: pgen.1008601.s015.xlsx-E2_P4_Pos_rho_Gain-Unnamed_4
Genes (28): ALLC C15orf61 CCDC175 CHD7 CNGB1 CROCC CSNK1G1 CYBB DNAH8 EBF1 EIF5B FBN3 FSIP1 GREB1 GUCY2C INTS3 LRBA METAP2 NAALAD2 OSBP2 PRIM2 RAP2A RPS6KA2 SLC9D1 SNTB1 SNX2 VWA3B WDR59

Column: pgen.1008601.s015.xlsx-E2_P4_Pos_rho_Loss-Unnamed_2; pgen.1008601.s015.xlsx-E2_P4_Pos_rho_Loss-Unnamed_10
Genes (98): ABCF3 ACAN ALOX5 ANKRD11 AP2A2 AREL1 ARHGAP6 ASPH ATM AUTS2 CCNB2 CDH6 CERS2 CHD5 CHL1 CLASP2 CNTNAP5 COL1A2 COQ2 CPB2 CYP2F1 DACH1 DIXDC1 DLGAP1 DNAH12 DPY19L1 DYNC2H1 DYNLT3 EHBP1 ESRP1 EXOC6 EYS FAM174A FBN1 FPGT-TNNI3K GNAS GRID1 GRIK2 HERC2 HHLA2 HOXC6 HS3ST1 HS6ST1 ICA1L IQGAP3 IRAG1 KAT7 LCN12 LGR4 LRRC23 LRRC8C LTBP2 MAGI1 MAK MAST4 MCTP2 MED13L NELL2 NLK NOTCH4 OR6C74 OSBPL6 OXTR PACSIN3 PALLD PARVG PCNX2 PPIP5K2 PRDM6 PRICKLE1 PTPRG PTPRU RABGAP1L REV1 RNF128 RPS6KA1 RTN1 RUNX2 SAMD7 SHANK1 SHANK2 SHROOM3 SLC1A3 SLC9C2 SPAM1 SRBD1 STARD7 SYCP1 TAT TEX11 THUMPD2 TRIO TTN UQCRQ XKR6 ZC3H13 ZFC3H1 ZNF347

Column: pgen.1008601.s015.xlsx-E2_P4_Pos_rho_Loss-Unnamed_4
Genes (58): ABCF3 ALOX5 ANKRD11 AP2A2 AREL1 CCNB2 CDH6 CHD5 CHL1 CLASP2 CNTNAP5 COL1A2 COQ2 CYP2F1 DIXDC1 DPY19L1 DYNLT3 EYS FAM174A FBN1 GRID1 HERC2 HHLA2 HS3ST1 HS6ST1 ICA1L IQGAP3 KAT7 LCN12 LGR4 LRRC8C LTBP2 MAK MED13L NLK NOTCH4 OR6C74 OSBPL6 OXTR PACSIN3 PCNX2 PPIP5K2 PRDM6 PTPRG SHANK1 SHANK2 SHROOM3 SLC9C2 SRBD1 STARD7 SYCP1 TAT TRIO UQCRQ XKR6 ZC3H13 ZFC3H1 ZNF347

Column: pgen.1008601.s011.xlsx-Endo_I_E2_vs_Veh-Unnamed_1
Caption: Table 3, **S8**  Differentially expressed genes in hormone treatments (E2, P4, E2+P4) vs. vehicle in stage I disease (Endo I).(XLSX)  Click here for additional data file
Genes (76): ACER3 ADAMTS19 ADAMTS9 AFAP1L2 ANOS1 ARL4C ASCC3 ASPN BMERB1 BMP2 CADM1 CCBE1 CCL2 CD34 CDH4 CDKL1 CPXM1 CTSD EDNRA EEIG1 FABP3 FLT1 FRY FZD7 GREB1 GUCY1A2 GUCY1B1 IGF1 IL17RB IL1R1 INPP4B IRS1 ISOC1 JMY KLF4 LCP1 LIN7A LMO7 LOXL4 MEST MOSPD1 MYLIP NCAM1 NEFM NPC1 NRG1 NUAK1 OSBPL3 OSR2 PAPSS2 PGR PLIN2 PLPP3 PLTP PRICKLE2 PRLR PXK RAB31 RGS4 RGS5 SELENOP SEMA6A SERPINE1 SERTAD4 SLC14A1 SLC35F6 SLC47A1 SNCA SNCAIP TMEM120B TMOD1 TNFSF18 TNFSF4 TSKU ULK4 ZNF704

Column: pgen.1008601.s011.xlsx-Endo_I_P4_vs_Veh-Unnamed_1
Caption: Table 3, **S8**  Differentially expressed genes in hormone treatments (E2, P4, E2+P4) vs. vehicle in stage I disease (Endo I).(XLSX)  Click here for additional data file
Genes (20): ABI3BP APOD CFH CORIN CPM DEPP1 EFEMP1 FMO2 GRIA1 IGF1 IL1R1 IMPA2 ITGBL1 PTGER2 SLC40A1 SPARCL1 STMN2 TLR4 TNFSF18 UST

Column: pgen.1008601.s011.xlsx-Endo_I_E2_P4_vs_Veh-Unnamed_1; pgen.1008601.s011.xlsx-Endo_I_E2_P4_vs_Veh-Unnamed_13
Caption: Table 3, **S8**  Differentially expressed genes in hormone treatments (E2, P4, E2+P4) vs. vehicle in stage I disease (Endo I).(XLSX)  Click here for additional data file
Genes (243): AASS ABCC9 ABHD5 ABI3BP ABLIM3 ACKR4 ACSL1 ADAMTS1 ADAMTS2 ADRA2C AHNAK2 ANTXR2 APCDD1 APOD ARHGAP18 ARHGAP20 ARHGAP29 ARRDC4 ASAH1 ASPN ATP2B1 ATP8B1 AVPR1A BTBD3 C1orf21 C8orf34 CADPS2 CCBE1 CCDC102B CCDC14 CCDC80 CCL2 CD109 CD151 CD200 CD34 CDH4 CDKL1 CEP15 CERS6 CFH CNTN3 CORIN CPM CRISPLD2 CRYAB CSRNP3 CXCR4 DACH1 DEPP1 DIAPH2 DKK1 DPP4 DPT DUSP6 ECM2 EDN1 EDNRA EEIG1 EFEMP1 ELMO1 ENC1 ENDOD1 ENPP1 EPS8 ETS2 ETV1 EVA1C F2RL2 FBLN2 FBXO32 FHOD3 FJX1 FKBP5 FOXO1 FRY GALNT15 GALNT5 GBP2 GBP4 GCNT1 GLT8D2 GLUL GPR39 GPRC5B GPX3 GREB1 GRIA1 GUCY1A2 HAND2 HMCN1 HOMER1 HPSE2 HSD17B11 HSPA2 HTR1D IGF1 IGFBP5 IL1R1 IL6 IMPA2 INPP4B INSR IRS1 IRS2 ITGB1BP1 ITGBL1 ITPR1 KLF6 KRT18 KRT19 LAMA2 LAMA3 LAMA4 LAMB1 LCP1 LHFPL6 LIMCH1 LIN7A LMCD1 LMO7 LOXL4 LPAR1 LRRC17 LY75-CD302 LYPD1 MAOB MAP3K4 MBNL2 MEDAG MEST MFGE8 MGAT5 MGP MGST1 MITF MMD MME MOB3B MOXD1 MXRA5 MYLIP MYO1B MYOCD NCAM2 NCKAP5 NFIL3 NID1 NLGN4X NPC1 NRG1 OLFML2B OSR2 OSTM1 OTULINL PARM1 PCBP3 PEMT PGR PGRMC1 PIK3R1 PIK3R3 PLCH1 PLEKHG1 PLIN2 PLK2 PLPP3 PLXNC1 PMP22 POLR1F PPP1R14A PPP1R3B PPP1R3C PRICKLE2 PRLR PRUNE2 PTCHD4 PTGER2 PTN PTPRD PWWP3B PXK RAB31 RAP1B RAP2A RARRES2 RASGRF2 RASL11A RASSF2 RCAN2 RETREG1 RGS4 RGS5 RGS9 ROBO2 RORB RPS6KA2 RSPO1 SELENOP SERTAD4 SESTD1 SFRP1 SH3PXD2B SLC12A2 SLC14A1 SLC29A1 SLC35F6 SLC40A1 SLC66A3 SLC7A8 SNCA SORBS1 SPARCL1 SPSB1 SPTSSA SRPX ST6GALNAC2 STARD13 STMN2 SULF1 SYTL4 SYTL5 TCEAL4 TENT5C TGFBI THBD THSD7A TLR4 TMEM130 TMEM37 TMOD1 TNFRSF19 TNFSF18 TNFSF4 TSC22D3 TSKU TXNIP TYMS UGCG ULK4 UST YBX3 ZBTB16

Column: pgen.1008601.s008.xlsx-Upstream_regulators-Unnamed_1
Caption: **S5 Table**  Enriched pathways and the associated genes and upstream regulators of differentially expressed gene in response to hormones (E2, P4, E2+P4) vs. vehicle, in normal (NUP), stage I (Endo I), and stage IV (Endo IV) disease.(XLSX)  Click here for additional data file
Genes (11): CCN1 E2F3 EFNA1 EFNA2 EFNA3 EFNA4 EFNA5 INS TLR7 TP73 TREM1

Column: pgen.1008601.s007.xlsx-NUP__E2_vs_Veh-Unnamed_1; pgen.1008601.s007.xlsx-NUP__E2_vs_Veh-Unnamed_13
Caption: **S4 Table**  Differentially expressed genes in hormone treatments (E2, P4, E2+P4) vs. vehicle in normal eSF (NUP).(XLSX)  Click here for additional data file
Genes (183): AASS ABCA9 ABCG2 ABLIM3 ACER3 ACSL1 ACTC1 ADAMTS19 ADAMTS9 ADRA2C AFAP1L2 AFF3 AHNAK2 ANGPT1 ANOS1 APCDD1 AR ARHGAP18 ARL4C ASCC3 ASPN ATP2B1 BMERB1 BMP2 C17orf58 C8orf34 CADM1 CALB2 CASP1 CCBE1 CCL2 CCN2 CD200 CD34 CDH4 CHODL CPXM1 CRISPLD2 CSRNP3 CTSD DIAPH3 DUSP6 EDNRA EEIG1 EMILIN2 ENTPD1 EPHA5 ETV1 F2RL2 FBLN2 FBXO32 FGF10 FLT1 FMN1 FMO2 FMO4 FOSL2 FRY FZD7 GAB1 GBP2 GBP4 GFRA2 GPAT4 GREB1 GREB1L GRIA1 GUCY1A2 HOMER1 IFI6 IGF1 IGFBP4 IL17RB IL1R1 IL6 IL7 INPP4B IQGAP2 IRS1 ISOC1 ITGBL1 JMY KAT6B KITLG KLF4 LAMA2 LAMA3 LAMA4 LCP1 LIN7A LMO7 LONRF2 LOXL4 LYPD1 MAF MAN1C1 MCC MEST MFSD6 MGAT5 MOXD1 MRGPRF MYLIP MYLK NCAM1 NCKAP5 NDNF NEFM NPC1 NR4A2 NRG1 NUAK1 OLFML2B OSBPL3 PALLD PAPSS2 PCDH19 PCSK5 PGR PID1 PLD1 PLIN2 PLTP PMP22 POLR1F PPM1K PRICKLE2 PRLR PTCH1 PTCHD4 PTN PXK RAB31 RALA RASGRF2 RASL11A RCAN2 RETREG1 RGS4 RGS5 RHOB RHOF ROR2 RSPO1 SDK1 SEMA6A SERPINE1 SERTAD4 SLC14A1 SLC18A2 SLC2A1 SLC35F6 SLC47A1 SLC7A11 SLC7A8 SMOX SNCA SNCAIP SOX6 SPARCL1 SPON1 SPSB1 SPTLC2 SPTSSA ST6GALNAC2 SULF1 SULF2 SVEP1 SVIL TACC1 TENT5A TFRC TGFB2 THBS1 THRB TMEM120B TMEM255B TMEM37 TMOD1 TNFSF18 TNFSF4 TSKU ULK4

Column: pgen.1008601.s007.xlsx-NUP__P4_vs_Veh-Unnamed_1; pgen.1008601.s007.xlsx-NUP__P4_vs_Veh-Unnamed_13
Caption: **S4 Table**  Differentially expressed genes in hormone treatments (E2, P4, E2+P4) vs. vehicle in normal eSF (NUP).(XLSX)  Click here for additional data file
Genes (184): AASS ABCA9 ABCC9 ABI3BP ACKR4 ACSL1 ADAMTS1 ADAMTS2 ADAMTS5 ADCY1 ADRA2C AHNAK2 APOD ARHGAP29 ARRDC4 ASPN ATP8B1 ATXN7L1 BDNF C1QTNF6 CCDC102B CCDC14 CCDC80 CCL2 CD200 CD34 CERS6 CFH CHODL CORIN CPM CRISPLD2 CRYAB CSRNP3 CTSB CXCL12 DACH1 DEPP1 DKK1 DPP4 DSEL DUSP6 EDNRA EFEMP1 EFHD1 ELMO1 EMILIN2 ENC1 ENPP1 EPS8 ETV1 F2RL2 FBXO32 FHOD3 FJX1 FKBP5 FMO4 FRY FZD7 GALNT15 GBP2 GBP4 GLB1L2 GLUL GPRC5B GPX3 GRIA1 GUCY1B1 HOMER1 HPSE2 HTRA1 IGF1 IGFBP1 IL1R1 IL6 IMPA2 INSR IRS2 ITGA6 ITGBL1 KLF6 KRT19 LAMA4 LCP1 LMO7 LPAR1 LPL MAOB MAP1B MAP3K4 MAP3K5 MCC MEDAG MEST MFGE8 MGAT5 MGST1 MMP16 MOB3B MOXD1 MXRA5 MYO1B MYOCD NCAM2 NCKAP5 NDNF NFIL3 NID1 NLGN1 NLGN4X NPR1 OLFML2B OSGIN2 PAPPA PCBP3 PCDH19 PDE5A PEMT PGRMC1 PGRMC2 PIK3R1 PLCB1 PLEKHG1 PLIN2 PLPP1 PMP22 PPP1R3C PTCHD4 PTN PTPRD PTPRK PWWP3B RARRES2 RASGRF2 RASSF2 RETREG1 RGS4 RGS5 RIPOR2 ROBO2 RORB RPS6KA2 SERPINE1 SERTAD4 SESTD1 SFRP1 SLC14A1 SLC40A1 SLC41A2 SLC7A8 SMAD3 SNCA SNRK SORBS1 SPARCL1 SPSB1 SRPX SST ST6GALNAC2 STARD13 STIM2 STMN2 SULF1 SVEP1 SYTL5 TENT5C TGFB2 TGFBI THBD THSD7A TLR4 TMEM130 TMEM37 TNFRSF19 TNFSF4 TRERF1 TRIM22 TSKU TXNIP ULK4 UPP1 UST ZBTB16 ZNF704

Column: pgen.1008601.s007.xlsx-NUP__E2_P4_vs_Veh-Unnamed_1; pgen.1008601.s007.xlsx-NUP__E2_P4_vs_Veh-Unnamed_13
Caption: **S4 Table**  Differentially expressed genes in hormone treatments (E2, P4, E2+P4) vs. vehicle in normal eSF (NUP).(XLSX)  Click here for additional data file
Genes (527): AADAT AASS ABCA9 ABCC9 ABHD5 ABI3BP ABLIM1 ABLIM3 ABTB2 ACKR4 ACSL1 ACTC1 ADAMTS1 ADAMTS2 ADAMTS5 ADAMTS9 ADAMTSL4 ADCY1 ADRA2C AHNAK2 AJUBA AKAP13 ALOX5AP ANGPT1 ANOS1 ANPEP ANTXR2 APCDD1 APOD APOL1 APOO ARHGAP18 ARHGAP20 ARHGAP26 ARHGAP28 ARHGAP29 ARHGAP42 ARL15 ARRDC4 ARSB ASPN ATL1 ATP13A3 ATP2B1 ATP2B4 ATP8B1 ATXN7L1 B3GNT2 B4GALT5 BABAM2 BASP1 BDKRB2 BDNF BEX2 BMAL1 BTN3A3 C1QTNF1 C1QTNF6 CA11 CAB39L CACNA1C CADM1 CASP1 CCDC14 CCDC167 CCDC80 CCL2 CCND1 CD151 CD200 CD276 CD34 CD59 CD83 CEP15 CERS6 CFD CFH CHODL CHST1 CHST7 CILP CISH CLEC2D CNKSR2 CNTN3 COL12A1 COL24A1 COLGALT1 CORIN CPM CPPED1 CRABP2 CREB3L2 CRISPLD2 CRYAB CSRNP3 CTSB CTSL CXCL12 CXCR4 DAAM1 DACH1 DAPK1 DDHD1 DEPP1 DERL1 DIAPH2 DISP1 DKK1 DNER DNMBP DPP4 DPT DRAM1 DSEL DTNA DUSP6 EDNRA EFEMP1 EFHD1 EFNB2 ELMO1 EMILIN2 EMP2 EMP3 ENC1 ENDOD1 ENPP1 EOGT EPAS1 EPB41L2 EPS8 ERO1A ERV3-1 ESR1 ETS2 ETV1 ETV5 EVA1C F2RL2 F3 FABP3 FAM135A FAM171B FAT4 FBLN2 FBXL3 FBXO32 FERMT2 FHL2 FHOD3 FIG4 FIGN FJX1 FKBP5 FMN1 FMN2 FMO2 FMO4 FOSL2 FOXO1 FRMD6 FRY FST FUT8 FZD7 GAB1 GAB2 GADD45G GALNT15 GALNT5 GBP2 GBP4 GCNT1 GDF15 GK5 GLB1L2 GLT8D2 GLUL GMFG GNA13 GPR155 GPR39 GPRC5B GPX3 GREB1 GREM1 GREM2 GRIA1 GSTM4 GUCY1B1 HAND2 HEG1 HIPK3 HMGCS1 HOMER1 HPSE2 HSD17B6 HSPA2 HTRA1 HYCC1 ID4 IFI35 IFI6 IFIT2 IGF1 IGF1R IGFBP1 IGFBP3 IGFBP4 IGSF10 IL17RD IL1R1 IL1R2 IL6 IMPA2 INSR IQGAP2 IRS1 IRS2 ITGA5 ITGA6 ITGB1BP1 ITGBL1 ITPR1 JADE1 JMY KATNAL1 KCNB1 KCNK6 KDR KIAA0040 KIAA1217 KIF13A KIF5A KLF6 KRT18 KRT19 LAMA2 LAMA3 LAMA4 LAMB1 LARGE1 LCP1 LDB2 LGR4 LHFPL6 LIMA1 LIMCH1 LMCD1 LMO7 LMOD1 LOXL4 LPAR1 LPL LRIG1 LRPAP1 LRRC8A LRRFIP1 LYPD1 MAOB MAP1B MAP3K4 MAP3K5 MCC MCM7 MCOLN1 MCTP1 MEDAG MEST MFAP4 MFGE8 MFSD6 MGAT5 MGST1 MICAL1 MMD MMP16 MMP19 MOB3B MORF4L2 MOXD1 MRAS MSN MT2A MX1 MXRA5 MYADM MYL9 MYLK MYO1B MYO1E MYOCD NAA20 NARS2 NCAM2 NCKAP5 NDNF NDP NFE2L1 NFIL3 NID1 NID2 NKAIN1 NLGN1 NLGN4X NLN NPC1 NPR1 NR1D1 NRG1 OLFML2B OSGIN2 OSTM1 OXR1 P4HA3 PAPPA PARM1 PAWR PCBD1 PCBP3 PCDH18 PCDH19 PDE5A PDE8A PDLIM1 PDPN PEAK1 PELI1 PEMT PGM2L1 PGR PGRMC1 PGRMC2 PIK3R1 PIK3R3 PIP4K2A PLBD2 PLCB1 PLCL1 PLEKHG1 PLIN2 PLK2 PLOD3 PLPP1 PLPP3 PLTP PMP22 PNP PPFIA1 PPP1R14A PPP1R3B PPP1R3C PRDX4 PRICKLE2 PRKAB2 PRKCA PRLR PRRX1 PRUNE2 PRXL2A PSIP1 PTCHD4 PTGER2 PTN PTPRD PTPRK PTS PWWP3B PXYLP1 PYROXD2 RAB18 RAB31 RAI2 RALA RAP1B RAP2A RAPH1 RARRES2 RASGRF2 RASSF2 RBP1 RECK RETREG1 RGS4 RGS5 RGS9 RHOB RHOU RIPOR2 RNF182 RNF19A ROBO2 ROR1 ROR2 RORB RPL15 RPS6KA2 RSPO3 SACS SAT1 SATB1 SDK1 SELENOP SEMA6A SERINC5 SERPINE1 SERTAD4 SESN1 SESTD1 SFMBT2 SFRP1 SGCB SGIP1 SGPL1 SGTB SH3PXD2B SIPA1L1 SLC14A1 SLC25A37 SLC29A1 SLC2A1 SLC31A2 SLC35F6 SLC40A1 SLC41A2 SLC44A2 SLC66A3 SLC7A8 SMAD1 SMAD3 SMARCA2 SMOX SMS SNCA SNRK SNX10 SNX24 SORBS1 SPARCL1 SPSB1 SPTBN1 SPTSSA SRD5A3 SRPX SSX2IP ST6GALNAC2 STIM2 STK38L STMN2 SUCO SULF1 SULF2 SVEP1 SVIL SYDE2 SYPL2 SYT1 SYTL4 SYTL5 TANC1 TBC1D1 TBL1XR1 TCEAL4 TCF4 TCN2 TENM4 TENT5C TEX2 TFAP2A TGFB2 TGFB3 TGFBI THBD THRB THSD7A TIMP3 TIMP4 TLE2 TLN2 TLR4 TM4SF1 TMEM130 TMEM26 TMEM37 TMOD1 TNFRSF19 TPST1 TRAK2 TRANK1 TRERF1 TRIB2 TRIM22 TRPV2 TSC22D3 TSHZ1 TSKU TSPAN12 TSPAN13 TSPO TSPYL2 TTPAL TUT7 TXNIP TYMS UBASH3B UCP2 UGCG ULK4 UPP1 UST VAT1 VPS37A WDR1 WEE1 WIPF1 WIPI1 WLS YBX3 ZBTB16 ZDHHC14 ZMAT3 ZNF436 ZNF462 ZNF483 ZNF711

Column: pgen.1008601.s004.xlsx-NUP_E2_Gain-Unnamed_4
Caption: Fig 1A and 1B, **S1 Table**  Differentially methylated CpG sites in response to E2, P4, E2+P4 (vs. vehicle) in Normal eSF, based on loss and gain of methylation.(XLSX)  Click here for additional data file
Genes (214): AARD ADAMTS12 ADGRD1 ADGRL2 AKAP6 AKR1B15 ANP32A ARHGAP10 ARL15 ASB1 ASPNAT BARX2 BBS5 BEND6 BEST3 BICDL1 BMPR1A BMPR2 BPNT2 BRAF C8orf34 CACNA1E CACNA2D3 CBLN2 CCDC117 CCDC149 CENPH CFAP97 CHD5 CHST11 CIAPIN1 CISD1 CNTNAP2 COL23A1 CPE CPQ CRACDL CSGALNACT2 CTSG CUL1 CXCL9 CYP27C1 DIRAS3 DLGAP2 DNAJC27 EIF2S3 EIF5A2 EPHA6 EPS15 ERGIC1 ESPNL ESR1 FAM24A FANK1 FCRL3 FMNL2 FUT9 GDF2 GNE GPC5 GPC6 GPSM2 GRIP2 HDAC4 HDX HLA-DPA1 HLA-DQB2 HLA-DRA HMGN5 HOXD4 HTT INO80D IRS4 ITPR2 ITPRID1 IZUMO2 JAK1 JAZF1 JPH1 KIF26B KLHDC7A KLHL14 KLHL18 KLHL6 KMO KRT222 KRT24 LCE1C LHFPL3 LRRC3B LRRC4C LUZP4 LYVE1 MAGI2 MAGT1 MARK4 MAS1L MCMBP MCUB METTL24 MMGT1 MMP28 MRM1 MYRIP NAA11 NAV2 NDN NIPAL3 NLRC3 NPY2R NR2C2 NRK OCA2 OCLN OR10A3 OR10G2 OR10H2 OR1C1 OR2L13 OR2T34 OR4D2 OR51F2 OR52L1 OR5H6 OR7A5 OR8S1 OSTC PARVA PCDHB10 PCDHB5 PCP4 PCYT1B PGA5 PGBDF PGRMC2 POF1B PON1 PPP2CA PPTC7 PRKCH PRKG2 PTGS2 PUM3 QTRT1 RALA RBM26 RCBTB2 REC114 RGS6 RNF17 RPS6KA2 RTRAF RYR2 SCAND3 SDC4 SDHB SELENOV SETD2 SHISA6 SHROOM3 SIAH3 SIM1 SIRT4 SLC1A6 SLC20A1 SLC45A1 SLC9A2 SNED1 SNTG2 SOAT1 SOBP SPACA1 SPEM2 SRGAP1 SSR3 STAT4 STRA8 STX8 STXBP5L SUPT7L SVOPL TAAR6 TADA1 TAF3 TENM2 TENT5A TIPARP TMEM132D TMEM45A TMLHE TPCN2 TRIM40 TRIM60 TRIM63 TRIM77 TRIML1 TRPM4 TRPV6 TSPAN12 TTF2 TVP23B TXK UBE3D UBN2 UCP2 USP38 UXS1 VOPP1 VSX1 ZNF225 ZNF232 ZNF350 ZNF385B ZNF80

Column: pgen.1008601.s004.xlsx-NUP_E2__Loss-Unnamed_4
Genes (487): AADAC ABI3BP ACBD6 ADAM17 ADAMTS12 ADAMTS6 ADCY2 ADGRL3 AGBL2 AGBL3 AGMO AGTPBP1 AHRR AKAP6 ALB ALCAM ANGPTL5 ANTXR2 ANXA1 AP4E1 ARHGAP10 ARHGAP15 ARID2 ARID5B ARIH1 ARL6IP1 ARPC1A ARPP21 ARSG ASB2 ASB8 ASPG ATAD2 ATIC ATP6V0A2 ATP6V0D2 ATP8B4 BBS10 BHMT BKGD BRAF C10orf67 C2CD5 C5orf15 C7 C8orf34 C9orf40 CA3 CACNA2D1 CAMKMT CAPN7 CARMIL1 CCDC57 CCDC70 CCER1 CCL28 CCNH CCSER1 CDC42BPB CDH26 CDIN1 CDKAL1 CENPH CEP128 CEP15 CEP162 CERS6 CHMP7 CHPT1 CHRM5 CHRNA9 CLEC14A CLOCK CLYBL COA5 COL14A1 COL28A1 COL3A1 COL5A2 CPE CPLANE1 CPNE4 CPSF2 CPSF6 CRADD CRIM1 CRYGA CSMD1 CWC15 CXCL3 CXXC4 CYP27C1 CYRIB DCBLD2 DCUN1D1 DDX10 DDX53 DEAF1 DEFB116 DEFB118 DENND2C DENND5B DISP1 DLGAP2 DLK1 DMRTA1 DNAH8 DPP10 DSPP DUS4L DYNLT5 EFNB2 EIF5A2 EIF5B ELF1 ELF2 EMSY EP300 EPB41L5 ERC2 ERCC6L2 ERCC8 ERP44 EXT1 FAM168A FAM47B FAM76B FANCM FANK1 FAT1 FERMT1 FGFR1OP2 FIGN FLRT2 FMN1 FNDC3A FNIP2 FOXJ3 FRAS1 FRK FRMD5 FRMD6 GABRA6 GAPVD1 GCFC2 GFOD1 GK5 GKN1 GLCCI1 GLS2 GLYATL2 GNPNAT1 GOLGA4 GP1BA GPC6 GPR137B GPR158 GPR176 GPR180 GRAMD1C GRAMD4 GSAP GSTO2 GTPBP4 GUCY1A2 GUCY2C GULP1 GZMA HAS2 HAUS6 HECA HELQ HEPACAM2 HHEX HLA-DQB2 HMGB1 HPGDS HS6ST3 HSD17B11 HSD17B7 HSPE1 IBTK IL33R IL7 IMMP2L INSIG2 INTU IQCH IRS1 ITGB8 ITPR2 JAK1 JAZF1 JMJD1C KALRN KCTD9 KDM4A KERA KIAA1217 KICS2 KIF21A KL KLF5 KLHL15 KLHL20 KRTAP20-2 LATS1 LHFPL4 LIPF LIPJ LLPH LNPK LONP2 LONRF2 LPIN1 LRCH3 LRP1B LRRC49 LRRC8C LRRK2 LRRN1 LSAMP LSM3 LUZP2 LZIC LZTFL1 MACC1 MACF1 MAGED1 MAN1A2 MAN2A1 MANBA MAP1LC3B2 MAP2 MAP2K2 MAP3K5 MAP7 MCUB MECOM MED13L MED21 MEIOC METAP1D MGAM MICU2 MIGA1 MINPP1 MKRN3 MMP26 MORN3 MOSPD1 MRPL13 MRPL30 MRPS27 MRPS28 MSTN MTMR9 MUC21 MYT1L NAA15 NBEA NBN NCOA2 NEK7 NHLRC2 NLGN1 NOX3 NPAT NT5DC1 NTN4 NUBPL NUDT3 NXF3 ODAM OR11A1 OR1C1 OR2G6 OR2M3 OR2T8 OR4M1 OR52D1 OR5V1 OR6B2 OR6C2 OR6C74 OR9Q2 PABPC1 PARP4 PATJ PAWR PCDHB2 PCNX2 PCNX4 PDCD1LG2 PDE11A PDE6C PDE7A PDSS2 PELI2 PER3 PI15 PIEZO2 PIGH PIK3C2A PIK3C3 PITPNB PKD1L1 PMP2 POM121L2 POU2F1 PPAT PPM1D PPP1R14C PPP1R3E PPP2R5A PPP2R5E PRKCA PRKD3 PRPF40A PRPS1L1 PRTFDC1 PRTG PSMD14 PSMD6 PTN PTPN4 PTPRG RAB2A RAD23B RAD54B RANBP2 RASSF8 RBM11 RBM33 RCOR1 REEP3 REL REV3L RFC1 RFTN2 RGS21 RGS5 RGS7 RHAG RHOBTB3 RLF RMDN2 ROCK1 RPA3 RSF1 RSL24D1 RTKN2 RTL1 RTN1 RUFY3 RXFP1 SARAF SCAF8 SCAND3 SCML2 SDCCAG8 SDK1 SEC22B SEC24D SEMA3D SEMG1 SERPINB7 SGMS1 SH3RF1 SHC2 SHCBP1L SHISAL2B SIK3 SLC17A4 SLC24A5 SLC2A13 SLC30A6 SLC30A9 SLC35A3 SLC35D1 SLC39A6 SLC9C1 SMARCA5 SMURF2 SNCAIP SNTB2 SNX12 SNX2 SOSTDC1 SPAG16 SPATA18 SPPL3 SRBD1 SRPK2 SRPRB SRSF7 STK3 STK38L STK39 STT3B SUV39H2 SV2C TAAR1 TAAR9 TANGO6 TAS2R7 TASOR TBC1D9 TBL1XR1 TBPL1 TCEAL5 TDRD5 THAP2 TM2D1 TMCO5A TMEM168 TMEM182 TMEM212 TMEM232 TMTC1 TNFSF18 TOP1 TP73 TPH2 TRAK1 TRHDE TRIM22 TRIM59 TRPC1 TSBP1 TSHZ2 TSPAN12 TTBK2 TTC17 TTF2 TTLL10 TTLL7 TUBA1B TUBAL3 TUBGCP3 TYR TYRP1 UBD UBE2B UBE2F UBE3C UBR1 UBR5 UMPS USH2A USP13 USP25 USP35 USP45 USP47 UTRN UTS2B VAV3 VPS4B VTI1A VWA3B VXN WDPCP WDR27 WDR72 WNT8B WWC3 XCL2 YEATS4 YIPF7 ZBTB11 ZBTB18 ZBTB38 ZC3HC1 ZFAND3 ZGRF1 ZNF236 ZNF283 ZNF608 ZNF654 ZNF675 ZNF716 ZNF770 ZNF829 ZSCAN23 ZSWIM6 ZW10

Column: pgen.1008601.s004.xlsx-NUP_P4_Gain-Unnamed_4
Genes (80): ABCC12 ACTL9 ADARB2 AHRR AKR1B15 ALDH1A3 ARHGAP10 ARHGEF10 ARHGEF12 BPIFA2 CACNA2D1 CARTPT CCDC91 CD84 DCPS DNAH9 ESPNL FGD1 FTO GPX6 GUCY2F HLA-DPA1 HLA-DRA ICMT KCNK3 KCTD6 KHDRBS2 LCE1C LGI1 LRRK1 MAGT1 MOB3A NFE2L3 NLRP4 OCLN OLFM4 OPRK1 OR10H3 OR2W1 OR52B2 OR52N2 OR56A3 OR5D14 PCYT1B PLAC1 POLR1A PRICKLE3 RIPK1 RNF145 SCIN SDK1 SEZ6L SFT2D2 SHCBP1L SLC17A5 SLC37A1 SLC38A5 SLC39A8 SLC9C1 SNTG1 SNX24 SOBP SP4 SPINK14 SPMAP1 SYNPO SYP TENM2 TKTL2 TLR1 TM9SF3 TMBIM4 TMEM132C TNXB TRIM26 TTLL3 USP29 UTP18 VIM VSX1

Column: pgen.1008601.s004.xlsx-NUP_P4_Loss-Unnamed_4
Genes (98): AARS1 AMBRA1 ANGEL2 ANPEP APPL1 ARL6IP5 BCL2 BMPR1A C3AR1 C5orf47 CAMTA1 CCDC57 CCDC85C CCR8 CNTNAP2 COQ3 COX7B2 CRHBP CRYBB3 CRYGA CSMD1 DNAJC3 DPPA3 DYNC1LI1 EHD2 EIF3H ELOVL2 ESR2 EXD3 EXOC4 FBXO31 FBXO48 FGD4 FOXJ3 GMDS GYPA HIPK4 HTRA1 IGFBP5 INO80D INPP5A INTS1 ISL2 KHDRBS3 KIF1B KLHDC4 LHFPL6 LPCAT1 LRRC37A3 LSM3 MAML2 MAP2K2 MBTPS2 MIPEP MTTP MYT1L NALCN NAPG NBEA NEURL1 NOP14 OR2T8 PDK4 PEX5L PITRM1 PLCH2 PLEKHM3 PON3 PPM1D PPP1R10 PRKD3 PTCHD3 PXT1 RASGRF2 RBMXL2 RFLNB RGS7 RHEB RPS6KA3 RRN3 SCAF8 SELENBP1 SH3RF1 SLFN5 SRRM1 TBC1D16 TCHHL1 TMCC2 TMPRSS11E TNFSF4 TRHDE TRIM77 UBR1 USP13 XPO1 YTHDC2 ZBTB18 ZC3HC1

Column: pgen.1008601.s004.xlsx-NUP_E2_P4__Gain-Unnamed_4
Genes (52): AGK AHNAK AIDA APOF ARG2 ARHGAP22 ATP8A2 BTNL9 CACNA1E CACNA2D3 CCDC138 CCSER2 CHD5 CPN1 CSRNP3 CXCL9 DAB1 DEFB115 DEPTOR DPP10 EFR3B FAM219A GRIN2D LRCH3 LY6G6F MGAT4C MRPS9 NEURL1B OR4C45 OR52J3 PAPOLA PHACTR1 PIK3C3 PTP4A1 RIPK1 RPL10L SELP SEMA5A SKAP2 SLC20A1 SLITRK6 SMR3B SRGAP1 SYCN TENM2 TRIM15 UGT2A1 VMP1 WBP4 ZFYVE28 ZNF225 ZNF816

Column: pgen.1008601.s004.xlsx-NUP_E2_P4_Loss-Unnamed_4
Genes (147): ABCA8 AFF1 ALG6 ANKRD49 ANXA4 ASH1L BCL2 C1QTNF9B C5orf47 CAP2 CAV1 CCDC144A CCDC181 CCDC92 CCNT1 CDC73 CERS6 CFAP47 CLSTN2 CNOT2 COX7B CRYGA CSMD1 CYP1B1 DBT DCAF12L2 DIRAS3 DNAAF5 DPP10 EFNB2 EIPR1 ELFN2 ELK3 ESR1 EXPH5 FAM135B FANK1 FMN1 GALNT9 GET4 GFOD1 GLUD2 GON7 GPM6B GPR132 GTF2B HDIP1 HLA-DPA1 HOXD3 HSD17B2 INPP5A JAKMIP3 JPH1 KIF27 KRTAP3-2 LDOC1 LPIN1 MAPK1IP1L MAT2B MCF2 MECOM MEX3B MMP13 MYH13 MYLK4 MYT1L NEK10 NHLH1 NLK NSMCE2 NUBPL OIT3 OR10G2 OR4K1 OR5B3 OXR1 PCDHB5 PDE7A PHACTR1 PIK3C3 PITX1 PIWIL1 PLXNC1 PMCH PNO1 POLR2G POTEE POU2F1 PRKD3 PRKG2 PTPRQ PXDC1 PXT1 RAB3C RASGRF2 RBM20 RBM46 RCOR1 REP15 RFTN2 RMDN3 RRH RSBN1 RSF1 RSL24D1 RSPH6A SAV1 SDK1 SGIP1 SLC25A12 SLC5A12 SLC9D1 SLFN5 SNX12 SNX25 SOX3 SOX5 SPAG16 SPRR2A SRBD1 SUZ12 TBC1D1 TBC1D16 TBC1D4 TMEM150C TMEM232 TNFRSF4 TNFRSF9 TOLLIP TOP2B TPX2 TRA2B TRIM27 UBR2 VN1R1 VTA1 VXN WASHC4 WDR27 WWC3 XXYLT1 YEATS4 ZBTB18 ZCCHC7 ZIC2 ZMPSTE24 ZNF267

Column: pgen.1008601.s013.xlsx-NUP_UP_all_treatments-Unnamed_1
Caption: Table 4, **S10 Table**  Unique and common up- and down-regulated genes in each hormone treatment and in normal (NUP), stage I (Endo I) and stage IV Endo (IV).(XLSX)  Click here for additional data file
Genes (31): ABCG2 ADAMTS19 AFAP1L2 BMP2 C17orf58 CPXM1 CTSD EEIG1 GREB1L GUCY1A2 IL17RB INPP4B ISOC1 KAT6B KLF4 LAMA4 LIN7A LONRF2 MAF MYLIP NEFM NR4A2 PALLD PLD1 PPM1K PXK SLC47A1 SPTLC2 TENT5A TFRC TMEM120B

Column: pgen.1008601.s013.xlsx-NUP_UP_all_treatments-Unnamed_2
Genes (31): ACER3 AFF3 AR ARL4C ASCC3 BMERB1 CCBE1 CD34 CDH4 CPZ DIAPH3 EPHA5 FGF10 GFRA2 GPAT4 LOXL4 MAN1C1 MRGPRF OSBPL3 PAPSS2 PCSK5 POLR1F PTCH1 RHOF RSPO1 SLC18A2 SLC7A11 SNCAIP SPON1 TACC1 TMEM255B

Column: pgen.1008601.s013.xlsx-NUP_UP_all_treatments-Unnamed_4
Genes (34): ABLIM3 ACTC1 ADAMTS9 ANOS1 CADM1 FBLN2 FMN1 FOSL2 GREB1 IFI6 IGFBP4 IRS1 JMY LAMA3 MFSD6 NPC1 NRG1 PGR PLTP PRICKLE2 PRLR RAB31 RALA RHOB ROR2 SDK1 SEMA6A SLC2A1 SLC35F6 SMOX SPTSSA SULF2 SVIL TMOD1

Column: pgen.1008601.s013.xlsx-NUP_UP_all_treatments-Unnamed_5
Genes (26): ACSL1 ADRA2C AHNAK2 ASPN CD68 CRISPLD2 EMILIN2 FBXO32 HOMER1 IGF1 IL1R1 LCP1 MCC OLFML2B PCDH19 PLIN2 PMP22 RETREG1 SLC7A8 SNCA SPARCL1 SPSB1 ST6GALNAC2 TMEM37 TSKU ULK4

Column: pgen.1008601.s013.xlsx-NUP_UP_all_treatments-Unnamed_6
Genes (41): ABI3BP ADCY1 APOD CERS6 CORIN CPM CRYAB DEPP1 DKK1 EFEMP1 ELMO1 ENPP1 FKBP5 GLUL GPRC5B GPX3 GRIA1 IGFBP1 IMPA2 IRS2 LPAR1 LPL MAOB MAP3K4 MEDAG MOB3B MYOCD NLGN4X OSGIN2 PAPPA PWWP3B RORB SLC40A1 SORBS1 STMN2 TGFB2 THBD THSD7A TLR4 UST ZBTB16

Column: pgen.1008601.s013.xlsx-NUP_UP_all_treatments-Unnamed_7
Genes (39): ABCC9 ADAMTS1 ADAMTS2 ADAMTS5 ARRDC4 C1QTNF6 CFH CTSB DPP4 DSEL EFHD1 EPS8 GALNT15 GLB1L2 HTRA1 INSR ITGBL1 KLF6 MAP1B MAP3K5 MFGE8 MGST1 NFIL3 NID1 NNMT NPR1 PCBP3 PEMT PGRMC2 PIK3R1 RPS6KA2 SERPINE1 SESTD1 SLC41A2 SOD2 SPON2 SRPX TXNIP UPP1

Column: pgen.1008601.s013.xlsx-NUP_UP_all_treatments-Unnamed_8
Genes (43): ABHD5 ABLIM1 APOO ARSB ATP13A3 CLEC2D CNTN3 CXCR4 DPT EMP2 F3 FERMT2 FST GAB2 GPR155 HAND2 HSD17B6 IGF1R ITPR1 KDR KIAA0040 KIAA1217 LGR4 LRIG1 NFE2L1 NR1D1 PARM1 PLCL1 PRKAB2 PRUNE2 RBP1 RGS9 RNF19A SAT1 SLC29A1 SNX10 SYTL4 TIMP3 TM4SF1 TSC22D3 TUT7 UBASH3B UCP2

Column: pgen.1008601.s013.xlsx-NUP_UP_all_treatments-Unnamed_9
Genes (41): ABTB2 AKAP13 ARHGAP20 B3GNT2 CCDC167 CD151 CD83 CNKSR2 CTSL DAPK1 DERL1 DISP1 EOGT ETS2 EVA1C FOXO1 GMFG ITGA5 KCNK6 LAMA2 LMOD1 LRPAP1 MCAM MCOLN1 PGM2L1 PLOD3 PLPP3 PTS PXYLP1 RAP2A RHOU RNF182 SELENOP SERINC5 SH3PXD2B SMS SYT1 TLN2 TPST1 TSPAN12 WIPF1

Column: pgen.1008601.s013.xlsx-NUP_UP_all_treatments-Unnamed_10
Genes (40): ARHGAP42 C1QTNF1 DAAM1 DTNA ERV3-1 FAM89A FIG4 GCNT1 ID4 IFI35 IGFBP3 JADE1 KCNB1 KIF13A LAMB1 LHFPL6 LMCD1 LRRC8A MATN2 MICAL1 MMD MMP19 MRAS MX1 NAA20 NDP NID2 PNP PPP1R14A PTGER2 RAB18 RAP1B SFMBT2 SGTB SLC44A2 SUCO TCEAL6 TRPV2 YBX3 ZDHHC14
